Paper: PMC6193959
Gene lists read by software from the paper's tables and supplementary files (Rummagene). Names were converted to human gene symbols, whatever the organism studied; row order is not kept.

Column: 41398_2018_Article_267.nxml--LncRNA
Caption: enriched within the corresponding co-expression module may represent potential biologically relevant lncRNA targets (Table **2**)  Differentially expressed lncRNA distal gene targets and associated GO terms in the Blue and Brown modulesCTC-487M23.5 (Blue module)DOCK1FNBP1CTD-2647L4.4 (Blue module)RP11-453F18_B.1 (Blue module)TJP1RP11-273G15.2 (Blue module)GM2ASNCBYES1VAMP3RDXRUSC1RP11-326I11.3 (Blue module)YWHAHRP1-269M15.3 (Blue module)KANK1PPFIA1WASF2RP11-434C1.1 (Brown module)ATG3SRRM4DEKGRIN1
Genes (17): ATG3 DEK DOCK1 FNBP1 GM2A GRIN1 KANK1 PPFIA1 RDX RUSC1 SNCB SRRM4 TJP1 VAMP3 WASF2 YES1 YWHAH
